Paper: PMC8176293 (part 1 of 2)
Gene lists read by software from the paper's tables and supplementary files (Rummagene). Names were converted to human gene symbols, whatever the organism studied; row order is not kept.

Column: Data_Sheet_2.xlsx-Table_S2-Table_S2_TaqMan_gene_expression_assays_used_for_qRT-PCR
Caption: (c.1286G>A; p.(Arg429His) and c.1523A>G; p.(Asn508Ser)) and four healthy controls were used for this study (**Supplementary Table 1**)  Click here for additional data file
Genes (16): TBP, ACSL3, EBP, SCD, DHCR24, FDFT1, GAPDH, ADAMTS12, PAPSS2, CHST3, IPO8, DHCR7, DKK1, FADS2, VEGFA, FADS1

Column: Data_Sheet_2.xlsx-Table_S3-Table_S3_List_of_DEGs_in_MBTPS2-OI_over_controls
Caption: (c.1286G>A; p.(Arg429His) and c.1523A>G; p.(Asn508Ser)) and four healthy controls were used for this study (**Supplementary Table 1**)  Click here for additional data file
Genes (821): ANGPTL1, EFHD1, HLA-DPA1, C6orf52, REV3L, SQLE, TMEM204, SPRY1, PTGIR, EML1, PRKD3, F10, SCN1B, PRDM1, RHOD, THBS4, RPS26, PDCD1LG2, NOS1AP, RASSF8, SLC6A16, FDFT1, ARL4C, CDON, TBX18, PLAC8, IVNS1ABP, MYOZ1, ITGA3, JADE1, FMNL1, DRD1, RCAN1, SMPD3, MAN1C1, ABCA9, GLDN, IL34, PLCD3, MSC, NFIL3, MEIS1, ARHGAP22, MB21D2, PARP8, NIPA1, MCAM, MYO10, LAMC2, NPR3, DUSP6, MLF1, ADAMTS3, LGALSL, PADI1, JUP, IGFBP3, PLD1, VXN, TMEM25, EMC9, FANK1, KLF5, LRRC8D, ARLN, ARHGDIB, MT1E, ALPK2, PTGR3, PRAG1, MMAB, WDR17, PTPRR, PLEKHA2, DNASE1L1, TSHZ1, REN, KDM3A, EBI3, OXTR, PTGES3L, RTKN2, PDK4, PRPS1, WDR19, BFSP1, CXCL2, MRPL23, HSPA2, ASB5, INPP4B, EPB41L3, HHIP, PLAUR, NAV1, PRKAR1B, PLXNA2, FAM234B, DCN, TRIM59, TSPAN9, RHOJ, SESN3, ARHGEF4, IL18, ABCB6, PDGFC, DHCR7, TOM1L1, ENC1, TRPM3, NFE2, QPCT, PDE6B, VDR, CCN5, TGFBR3, PLAG1, COL22A1, WSCD1, PSG11, PLCXD3, ADGRL4, OBSCN, P2RX5, LIMCH1, MET, LPCAT2, MAF, SPECC1, MACIR, FADS2, PID1, NOVA1, MMP24, CFB, BACE2, CELSR2, SLC16A2, ZRSR2, TBC1D2, FST, CXCL1, SH2D4A, MYO7B, CTSZ, MYEF2, GJA5, MYO5B, IL17RE, GRIN2A, PRR5L, SCN2A, STEAP1, MAB21L1, WIF1, SSTR1, IQCJ-SCHIP1, CRYZ, BTN2A2, LAPTM5, CSDC2, ABCA3, SMOC1, SYNGR2, SRD5A2, CYB5R5, CAB39L, SERPING1, ALDH1A1, C3, LGR5, CYB5R2, TMEM37, KALRN, TLCD4, STAT4, MYCBP2, CXCL6, PALS1, OSBPL10, SSX2IP, MAP7, PPFIA4, MCC, COL3A1, CSF2RA, RFLNB, SLC4A8, PLSCR4, FXYD5, MYOC, DMTN, KIT, KRT33B, TRHDE, BGN, CORO2A, HVCN1, NTN1, TPPP, FAM162B, MGAM, TMEM176B, TRIM55, TNFRSF25, SVEP1, IL11RA, ITIH3, ST6GAL1, NPM2, TMC6, FNIP2, CDH2, GBGT1, IL1R1, EPB41L5, FUT1, PHKA1, GRIK1, CTSH, FABP4, GALNT17, INPP5J, PNRC1, PMP22, PNKD, CYP7B1, REEP2, DMD, NANOS1, SLC38A11, TMEM132D, ADD3, LRMDA, CYP24A1, NOL4L, ZNF395, QPCTL, OSR1, IGSF10, SEC11C, DTNA, SCARB1, NETO1, CNRIP1, CARD9, SLC2A1, ITGA6, GAL, FLI1, OPCML, NIPAL4, HS3ST3B1, FAM222A, ITGA8, KRT17, NMNAT3, LHX9, H2AJ, OSMR, EBF2, PTP4A3, SLC6A15, NEDD1, CTAG2, MAP1LC3C, CAP2, UBASH3B, GALNT6, SHROOM1, IRF4, ANO1, C2, OGN, CD34, STC2, STUM, TLX2, GPR158, H1-0, PCDHGA3, ACTR3C, MATN2, ERBB3, FAM110B, TRABD2B, DOCK10, UCP2, CLEC3B, RBM43, SCN5A, SLC39A8, GRIK2, TLE4, SHF, HS6ST1, ZNF436, BMP4, CKAP4, OSGIN2, SORT1, PLPP3, EOGT, FGF12, ALCAM, CABCOCO1, DAP, TMTC2, ALDH1A2, NDNF, PPP1R14C, SLC4A3, CXCL11, HPSE2, KDR, PPP1R13B, SERINC2, HSFX2, TNFAIP3, C1S, ITGB3, SYT16, STMN3, TMC1, CFAP69, ALDH7A1, PRG4, ACP7, SACK1H, LPAR6, ABLIM1, CSGALNACT1, EPHA2, EPHX2, PCYT2, DLK2, PIEZO2, MT1F, ISL1, OCIAD2, PPM1H, NFYB, SYNE1, PTPRN2, MYBL1, TM4SF20, FADS1, STARD4, ST8SIA6, C2orf68, GLYAT, TMEM119, GTF2H2, CYRIB, EDNRB, KCNA4, ANKRD2, COL6A6, SFTPD, PIP4K2C, XPNPEP2, SLC46A1, ACSL3, ARNT2, AGPAT4, C1R, CCDC163, DNM1, B4GALNT4, CERS4, ABCA8, LSAMP, TM6SF1, MYOCD, TDRP, ACOT7, PAPSS2, ZNF514, RTN4R, PTPA, PPARG, SLC16A14, ECM2, MGP, MBP, G0S2, TMOD1, SNED1, LOC389831, ZNF793, SLC17A7, ISYNA1, ENO4, RHOBTB3, ADGRF3, EEF1A2, DTX4, ANGPTL4, TBC1D3E, RTL3, C10orf67, WFDC1, NEDD4L, L1CAM, TWIST2, SGCA, PLXNA4, SEMA4B, ADAMTS12, MYPN, ZNF516, CA11, ABI3, PTGER4, AIFM2, MKX, AMIGO2, TPST1, NEXN, CXCL10, C1orf115, CHST15, SLC25A4, COL13A1, TNFSF4, MYZAP, TRIM29, FHOD3, PGM5, DOCK5, STAT1, TBX4, ODAD2, KCNJ15, AMZ1, COBLL1, FBXL2, ARSL, TPD52, OLFM4, UBL4B, RNF227, INSIG1, KRTAP3-1, SERPINB7, TRIB1, SPRY4, SLC9A9, FOXE1, SLC25A1, ADAM19, RARRES2, DNAH2, ASPN, COL5A3, DCLK2, CADPS, PTPRF, PITPNM3, USP2, COL4A5, RASGRP2, PPIL3, ANOS1, GALNT10, CHST3, STRA6, FCHO1, C16orf95, TRIM47, ADGRE2, CLEC11A, NFE2L3, KDELR3, ETV7, PRKG2, LRRC32, MTARC2, SEMA3B, GOT2, SH2D5, SPTLC2, ABCA10, PKNOX2, MICAL2, STC1, IGF2BP3, C1QL1, SLC40A1, GPC1, ST3GAL1, PRAC2, ZNF600, DUSP5, INPP5A, ANGPTL2, PRDX6, PNMA6A, SCD, CXCL5, ZNF468, SFRP2, IRX6, SPINT1, TSPAN18, PTPN13, C6orf141, SCN3A, EPHX4, SLC17A9, VWCE, TBC1D8, SBSPON, PSG4, CTSS, RAB11FIP1, TRAPPC3L, KISS1, ATF5, SHOX, EXTL1, TAFA2, ITGB8, RILPL2, EZR, SYPL2, PDE7A, COL18A1, SYNGR1, IFFO2, GNAZ, CRYL1, ZNF583, ATXN7L2, TMEM255A, TCF21, VSTM5, PTX3, ADAMTS2, NFKBIZ, CXCL8, PRIM2, PF4V1, ZNF662, ATF3, COL4A2, DLX1, HYI, CFAP300, TGFA, DUSP7, PNPLA4, ARHGEF35, DBNDD2, COL4A1, PENK, NRXN3, UCHL1, NXPH3, PLEKHN1, SH3GL2, ETNK2, TMEM176A, TNFAIP6, TSPAN13, CELSR1, ADAMTS8, PRDM2, SAMD14, CDH13, DHCR24, LMX1B, RASL12, SAMD12, C3orf80, CXCL3, ANKRD34A, CLDN23, LAMC1, LRIG3, NIPAL1, FAM241B, FLRT3, MASP1, PLBD1, IRF6, HEPH, SLCO3A1, PITX1, STXBP2, RBPMS2, SLC37A1, LHFPL6, SH3TC1, TRIM25, TAFA5, NET1, MPP7, PRICKLE2, ZNF365, KCNN2, ZNF853, ZIC4, FGD6, TBX2, SIM1, TST, HSPB8, MSMO1, NINJ1, DCBLD1, KRT81, KRT9, KLF17, SHROOM2, H6PD, TSPAN15, PTMS, SMAD3, GNGT2, NFKBIA, AADAC, PLPP7, MYO1E, TUBE1, KCNK15, SLC8A1, FAR2, RGS4, CAVIN3, ELN, TBKBP1, CELF2, KCTD14, GRPR, DKK1, MYH13, PCED1B, SAMD5, LAMA1, TAC1, SNCAIP, PGM2, VEGFA, KRT34, PROS1, SMO, FBP1, INSIG2, ARHGAP20, TRPA1, MDGA1, KRT15, VSTM4, MGST2, RBMS1, SH3RF2, SOX4, OLFM2, SLC30A4, IP6K3, TRIM14, GCNT1, HOXC10, SHTN1, ADRA2A, CSRNP1, ANKRD35, LITAF, TGFBR2, TBC1D1, AGRN, CSRP1, TMEM65, UGCG, AFF3, IL11, ARRDC3, SRPX, PROSER2, TDRD9, FUCA1, TACR1, PLPP5, VN1R2, SIPA1L3, AHR, PDE4DIP, AR, KREMEN1, KIF17, NGFR, LIPC, LPAR3, TANK, HOXA13, TAS2R1, STARD5, SCPEP1, EMB, DEF6, BOK, RABGAP1, CARD10, ZNF33B, CASP7, PDLIM5, FAHD2B, TMEM71, CREB5, ZNF703, CCDC85C, GCLM, ITM2A, FABP3, EFEMP1, PSG3, ALX3, VASP, HOXC13, IL33R, IER2, SEZ6L2, BAIAP2L1, LIPM, LDHD, HOXA11, NPTX1, KRT16, ADH1B, KHDRBS3, DYNLT5, TBX15, TCEA3, AARD, ZNF804A, FAM81A, MMP15, RASSF2, INMT, CDK18, FRMD4A, MAGEB17, ACP5, PDXK, PALMD, STEAP1B, LY6K, HOXC11, TFAP2A, CACNA1G, CLIC2, PCSK6, IDH2, CD274, FRY, CADM3, RIPPLY3, CSF3, CHI3L2, PLEKHG4B, ZCCHC24, CTTNBP2, MBNL3, P3H3, SLC16A4, SLCO5A1, SLC2A3, KIAA0040, PDGFD, GIPR, NTSR1, ADM, GALNT9, SLC2A12, PRKCZ, GRB14, TPST2, ZFP92, PSMA5, MOCOS, FLT1, EBP, IPMK, AKAP6, MAP3K9, RAB30, LNX1, GALNT18, C3orf52, DDN, GPM6A, FAM131C, SNAI2, HIF1A, ARHGEF3, TLL2, SERPINB2, WWC1, HTR1B, ALDH5A1, PIM2, ARHGAP26, MMP8, KRT18, CCDC170, ZNF608, FAT3, TNIP3, CENPV, BCAS1, UCN2, SMCO3, C11orf96, EGFL6, C1orf226, ADAM10, BTG1, POPDC3, MAP6

Column: Data_Sheet_2.xlsx-Table_S3-Unnamed_1
Caption: (c.1286G>A; p.(Arg429His) and c.1523A>G; p.(Asn508Ser)) and four healthy controls were used for this study (**Supplementary Table 1**)  Click here for additional data file
Genes (820): KRT17, MAN1C1, GIPR, PIM2, MGAM, TRIM14, C1orf115, TBX18, GPR158, ZFP92, FLI1, DTNA, CDH2, ACP7, HEPH, CTTNBP2, SQLE, SNED1, ALDH1A1, SLC16A14, PDXK, ZNF468, CXCL1, UGCG, NFIL3, FAM222A, LSAMP, NFE2, AHR, INPP5A, KIF17, ZCCHC24, PDE6B, ATF3, TRIM47, NRXN3, ELN, PTPA, GPC1, ABCA9, SLC8A1, GALNT10, ARSL, DOCK10, HS3ST3B1, C2orf68, CTAG2, SEZ6L2, SRD5A2, PITPNM3, ARHGAP22, EPB41L3, TMC6, CYRIB, GRIK1, BTN2A2, EMC9, DNAH2, REEP2, LGALSL, PRAG1, PTMS, IL33R, COL3A1, HSPA2, SORT1, PKNOX2, L1CAM, CFAP300, GOT2, FABP3, ZNF608, TSPAN18, SNAI2, PALMD, KRT33B, IFFO2, WSCD1, ITGA3, SSTR1, SCN3A, MYPN, IL11RA, PCSK6, RHOBTB3, HYI, SYNE1, MGP, IL34, ST3GAL1, COL18A1, COBLL1, DNASE1L1, OSGIN2, LRRC32, ADD3, RFLNB, FUT1, ZRSR2, LRIG3, STARD4, EBP, EEF1A2, CCDC163, ST6GAL1, SOD2, ARHGAP26, SH3TC1, SLC38A11, SLC40A1, CKAP4, EXTL1, ARHGAP20, NPR3, TBX15, SEMA4B, FDFT1, H1-0, STARD5, WFDC1, PTPRF, TMEM119, ABI3, ZNF804A, C3orf80, C6orf52, FBXL2, PCED1B, SPRY4, PPP1R14C, DRD1, KDR, VXN, RBPMS2, COL4A2, ANGPTL4, BGN, CSF3, PRDM1, COL6A6, RTKN2, TRPA1, SERPINB2, CSDC2, AGRN, FGF12, COL5A3, GJA5, CAVIN3, ANGPTL1, PTX3, PRKCZ, REV3L, PLCXD3, KREMEN1, PITX1, CTSS, CHST15, RASSF8, ETV7, TSHZ1, LPCAT2, SMOC1, FAM131C, PCDHGA3, DCBLD1, SLC2A3, SLC6A15, NEDD4L, CTSZ, FNIP2, KRT16, ECM2, MAP6, KRTAP3-1, C2, C3orf52, SCN1B, MYBL1, ATXN7L2, ACOT7, CLIC2, TDRD9, H2AJ, TPD52, RARRES2, ALPK2, FABP4, KLF17, DLX1, IVNS1ABP, TLCD4, ACTR3C, PTPN13, PSG11, TMTC2, FXYD5, SERINC2, C1QL1, MOCOS, STRA6, ADH1B, IDH2, SLCO3A1, CENPV, SLC4A3, CLDN23, TRHDE, GRPR, EML1, BOK, PDLIM5, KCNJ15, SHOX, SLC17A9, NIPAL1, OLFM2, DHCR24, GTF2H2, CCN5, CXCL2, WDR19, MACIR, OBSCN, NFE2L3, MYO5B, QPCTL, CYP7B1, RPS26, ALCAM, DDN, SEMA3B, PRDM2, DHCR7, CADPS, TLL2, BAIAP2L1, HHIP, TPST1, KCNK15, ATF5, SH2D4A, ADAMTS3, HIF1A, ODAD2, CAB39L, NOVA1, B4GALNT4, RGS4, INSIG2, ST8SIA6, CXCL6, ARHGDIB, PLEKHG4B, ARLN, TSPAN9, GNAZ, PID1, CSRNP1, TAC1, OCIAD2, EPHX4, CSGALNACT1, GALNT18, FMNL1, PSG4, ZNF365, SLC39A8, AARD, STEAP1, NGFR, MEIS1, ALX3, SYPL2, MAF, ACSL3, KLF5, FLRT3, CYP24A1, REN, COL13A1, TST, MT1F, TNIP3, TMEM37, AGPAT4, ENC1, DAP, CXCL8, SCN5A, IRF4, PIEZO2, ITGB8, THBS4, KDM3A, SMO, FUCA1, TOM1L1, SMPD3, IRF6, LNX1, MYO1E, TBC1D3E, PRKD3, CASP7, TM6SF1, NET1, EBI3, MYOZ1, CTSH, SERPING1, LITAF, NOS1AP, MAB21L1, DMTN, ZNF600, TMEM204, PDGFC, NPM2, ARHGEF4, FLT1, DCN, MCC, LPAR3, SLC16A4, SPRY1, JADE1, SAMD12, HOXA13, NAV1, VASP, SOX4, GLDN, OPCML, MMP15, C11orf96, PNPLA4, HOXA11, PLXNA2, PCYT2, FADS1, ITGB3, SLC16A2, PALS1, TAFA5, RTL3, ACP5, PLPP5, CAP2, PADI1, PAPSS2, STUM, PTPRR, CHST3, UCP2, TMEM25, ADAMTS2, MYCBP2, MKX, DUSP7, PDE7A, ZNF583, TMEM255A, AMZ1, RBMS1, AIFM2, NINJ1, ANKRD2, USP2, NETO1, ARNT2, CERS4, JUP, KHDRBS3, ARL4C, SHTN1, MLF1, CRYL1, TMEM132D, CREB5, RABGAP1, GALNT9, CXCL10, ABLIM1, HLA-DPA1, C10orf67, CACNA1G, ADAM10, MDGA1, TMEM65, SH2D5, OSR1, PHKA1, LAMC1, STC1, TAS2R1, TBC1D8, BMP4, PIP4K2C, SLC37A1, IPMK, C6orf141, ITM2A, MYH13, RASSF2, PF4V1, BACE2, MAP7, TSPAN13, IP6K3, KIT, TGFBR3, DOCK5, TMEM176B, SYT16, MSC, MMP24, NXPH3, CLEC11A, SVEP1, CLEC3B, KRT81, INPP5J, EZR, PTGR3, FRY, CORO2A, MBNL3, ITIH3, PPFIA4, PLEKHN1, RAB11FIP1, SLC4A8, DUSP5, MMP8, SHROOM2, ERBB3, KCTD14, CD274, TUBE1, RTN4R, UBASH3B, ANOS1, TRIB1, MYZAP, ASPN, UCN2, IL17RE, HVCN1, F10, PLPP3, CDK18, SCPEP1, INPP4B, GCNT1, SLC25A4, TSPAN15, KRT18, LMX1B, C16orf95, ADGRF3, SLC30A4, DLK2, KRT9, OSBPL10, TRIM29, DUSP6, OGN, TBX4, CXCL5, MET, AR, IRX6, STC2, PLAG1, MT1E, PRG4, PTP4A3, EFEMP1, STAT4, INSIG1, FST, ABCA8, NFYB, LIPC, TRAPPC3L, PLEKHA2, PRKAR1B, TMC1, MATN2, SYNGR1, PMP22, KALRN, NFKBIZ, FAM234B, ADAMTS12, SGCA, IGSF10, ANO1, ZNF33B, ISYNA1, MAGEB17, MGST2, ZNF662, ZNF395, ADAM19, NPTX1, TAFA2, TNFSF4, MYOC, SIM1, PSMA5, KISS1, MT-CO2, EPHX2, ITGA8, MMAB, STXBP2, GRIK2, MYO10, CARD9, CCDC85C, PTPRN2, LAPTM5, PLAUR, NANOS1, TACR1, MCAM, PLXNA4, CD34, TCF21, HSFX2, PPM1H, TLE4, PLSCR4, PPARG, MASP1, PNMA6A, NIPAL4, LHX9, NOL4L, ANKRD35, UBL4B, PNRC1, LIMCH1, IGF2BP3, CNRIP1, IL11, ARRDC3, IER2, CRYZ, CCDC170, SESN3, EPB41L5, CDH13, AADAC, MT-ND6, ADRA2A, PDGFD, PDK4, SEC11C, COL4A1, CHI3L2, SACK1H, PSG3, POPDC3, SLC2A1, FAR2, GAL, MAP3K9, TGFBR2, CELF2, SLC6A16, TDRP, GBGT1, STMN3, RAB30, AMIGO2, DKK1, PTGER4, OSMR, G0S2, CSF2RA, VN1R2, TMOD1, ADM, H6PD, TGFA, KRT34, SSX2IP, PPP1R13B, STAT1, SLC46A1, ZIC4, SERPINB7, HTR1B, PDCD1LG2, CADM3, C1R, TBC1D1, SMCO3, ZNF793, PRDX6, PNKD, ITGA6, BCAS1, TRIM25, HOXC11, C3, FAT3, GALNT6, FAM162B, HOXC10, TRPM3, FCHO1, FBP1, DYNLT5, PENK, HSPB8, PROSER2, GCLM, ASB5, ISL1, ZNF703, GPM6A, TMEM71, DCLK2, TM4SF20, SLC9A9, TBKBP1, PLD1, SCN2A, AFF3, CA11, LIPM, ADGRL4, ZNF853, ETNK2, OXTR, IL1R1, SLC17A7, CELSR2, IGFBP3, SPTLC2, PPIL3, NMNAT3, P3H3, CDON, EPHA2, PRR5L, SPECC1, VDR, LGR5, SIPA1L3, TBX2, VWCE, DEF6, SMAD3, MYEF2, ALDH1A2, SH3RF2, KCNN2, FAHD2B, PGM2, PLPP7, WIF1, RHOJ, SBSPON, COL22A1, PLAC8, SCARB1, VSTM4, PRICKLE2, BFSP1, RCAN1, DTX4, HPSE2, C1S, P2RX5, SAMD14, BTG1, RIPPLY3, ANKRD34A, CYB5R5, OLFM4, ZNF436, MYOCD, XPNPEP2, SPINT1, PRPS1, MICAL2, WWC1, STEAP1B, FAM81A, GRB14, DBNDD2, ADAMTS8, PARP8, LRMDA, COL4A5, DMD, EOGT, FGD6, MYO7B, PRIM2, GRIN2A, RASL12, FANK1, ZNF514, TWIST2, AKAP6, RILPL2, MPP7, SLC25A1, MB21D2, NEDD1, PTGES3L, ABCA3, IQCJ-SCHIP1, CXCL3, PROS1, CXCL11, SLC2A12, FRMD4A, VEGFA, MAP1LC3C, LPAR6, TFAP2A, FADS2, QPCT, CFB, PLBD1, FOXE1, ARHGEF35, SHF, SH3GL2, EGFL6, C1orf226, SFTPD, KRT15, EBF2, HS6ST1, WDR17, SCD, TANK, GLYAT, RHOD, CABCOCO1, FHOD3, TLX2, TPST2, PTGIR, ABCB6, NIPA1, NTN1, DNM1, LAMA1, UCHL1, MSMO1, LHFPL6, TPPP, RBM43, EDNRB, LY6K, PRKG2, ENO4, RASGRP2, TCEA3, FAM110B, CFAP69, KCNA4, CARD10, NDNF, EMB, SRPX, INMT, TRABD2B, GNGT2, NTSR1, ARHGEF3, TNFAIP3, CSRP1, PLCD3, PDE4DIP, SFRP2, KIAA0040, TMEM176A, FAM241B, PRAC2, LRRC8D, PGM5, LDHD, SHROOM1, CELSR1, LAMC2, KDELR3, TBC1D2, TRIM55, CYB5R2, SLCO5A1, ZNF516, GALNT17, SNCAIP, TRIM59, ALDH7A1, TNFRSF25, SAMD5, ANGPTL2, SYNGR2, NFKBIA, ALDH5A1, ADGRE2, EFHD1, HOXC13, VSTM5, ABCA10, TNFAIP6, IL18, NEXN, MBP

Column: Data_Sheet_2.xlsx-Table_S4-Table_S4_List_of_DEGs_in_MBTPS2-IFAP_KFSD_over_controls
Caption: (c.1286G>A; p.(Arg429His) and c.1523A>G; p.(Asn508Ser)) and four healthy controls were used for this study (**Supplementary Table 1**)  Click here for additional data file
Genes (825): PKD1, PIP5K1C, SCRIB, TBX4, ZYX, SLC8A1, AQP1, COL7A1, CD99, KIFC3, SLC66A3, NR0B1, TNFSF9, GAL, RAB13, CYTL1, SERP2, SIRPB1, COMT, CTU2, MAPKBP1, NPY1R, IL17RE, ATP1A3, PSG7, PLXNA2, PCDHGB5, EHD1, RGN, GJA9, RSRP1, ALDH9A1, NHERF2, CD55, FZD7, AMZ1, RPS12, TNS3, NPFF, NCKAP5L, HCN2, COQ10A, GLCCI1, RPS13, FKBP10, DENND3, CCDC34, GCNT1, ING4, CARD9, RPS17, MME, EPHB2, AP5Z1, LGALS3, GRIN2D, C1orf226, LRCH4, LAMB3, RBM46, FSTL5, TSC2, USP53, CXCL1, TNNC1, SERINC2, SOX2, DYNLT1, PLXNA4, MT1F, RSPH10B, ZFPL1, AP2A1, MOCOS, SIPA1, LAMC2, ZFHX2, MINK1, KIF17, GABARAPL2, NCOA7, MGRN1, ULK1, GULP1, SAP30, ECE1, CSF2RA, BTN2A2, IFT22, ANKRD9, ACP5, DGCR2, ROM1, PALMD, ITM2A, TOX2, INPP5A, KRT81, ICAM5, NOMO3, PNRC1, N4BP2L1, NCLN, ZNF385D, GDF15, TGFA, RNF144B, UNC5B, ADAM28, TMEM259, TRAPPC3L, MED15, PEX16, NQO2, RPL9, FUNDC2, NPHP1, SCUBE3, HSPA2, PTPN23, KRT18, CAMK1G, LRP5, LRMDA, RGS3, ABCC10, ALDH1B1, TBX2, AP1B1, NPTXR, MYO10, PEX14, FBXO25, PARP15, CPQ, SCN5A, BRIP1, IDUA, MLF1, TAFA5, SSH3, GALNT2, IFI35, TUBB2B, MYEF2, NPAS1, SLC25A29, GALNT13, TRIM13, ARHGEF17, NNMT, NYNRIN, BASP1, HSPB1, LRP6, MT1E, PCNX3, DCHS1, B3GAT3, PIEZO1, FHIT, SEMA6D, PLGLB2, ZNF671, HOXD9, COLGALT2, DPPA4, ITPRIP, ADAMTSL4, GTF2H2, CAMTA2, MITF, TNRC6C, PRRC2A, UCN2, ACVR2A, IGF2, CYB5A, PLGLB1, IMPDH1, SLC2A12, LIF, NCOR2, SCN9A, SHC2, TPCN1, SH2D4A, SEMA7A, SREBF1, AFF2, TWIST2, SHC4, RPL39, SLC2A4, SLC67A1, GRPR, H2AJ, IGF2R, TECPR2, SPATA20, EPHA2, AMPD2, FRMD4A, ALDH4A1, POLR1D, NAALAD2, SPDL1, STAT4, IGDCC4, FTH1, TRIM58, AIF1L, IL1B, PLEKHG5, PKP1, GALNT6, CRABP2, PGK1, LRIG3, AGPAT4, GBP2, F2R, ARHGAP18, DOCK10, KCNJ15, INPPL1, MOGS, L1CAM, RYR2, AK4, SPEG, MAGEL2, CNPY4, RPL17-C18orf32, F2RL2, GABARAP, LXN, MAP1LC3A, WFS1, PPP6R1, CARD19, MAP4K3, HYAL2, HHEX, RIPK3, THNSL2, NOTCH3, ADH5, BRSK2, CHST2, DHCR7, MGLL, UBTD1, VMP1, CCDC71L, ITPRID2, FASN, TBC1D3D, WNT4, TDRD9, MSRB2, FEZ1, TGFBR3, SKP2, FREM2, NTAQ1, S100A13, WASHC3, NDUFB7, VPS37B, PSG3, SARDH, ATP6V1G3, ALDH1A1, TMEM184A, PLD3, TAOK2, MMP17, GSTM5, CAMKK1, PPFIA2, GRK5, DCN, FAAH, NES, NXPH3, DCLK2, FAT3, STXBP2, MEIS3, TOR4A, XYLT2, ATP10D, IGFBP3, STK38, PRKAG2, LRRC8A, THEM6, C1orf21, KCNK15, NINJ1, VLDLR, IGF2BP3, PIANP, SLC4A2, GPM6A, EDNRB, COL4A2, SHC3, F8A3, ARHGEF35, UCP2, POFUT4, LMO3, DAP, PLPP1, SLC4A7, KLHL11, JUP, FRY, SYNGR2, TBC1D2, LNX1, CCN5, SPOCD1, MED31, NACC1, TAPBP, PHLDB2, RHBDL2, RANGAP1, ME3, TSPAN4, CTSK, ERAP2, ABLIM1, TMSB4X, MCUB, TIPARP, C10orf67, TRHDE, PTK2B, ATP2B4, TBC1D3L, UGP2, CREB5, PLAUR, PRAG1, MYZAP, JAG2, PRKCZ, EXTL1, APOL1, RRP12, SSX2IP, MGAT5B, NFE2L3, EXOSC9, ASPHD1, SERPINE2, ASB5, H2BC12, PPM1M, SCAF1, ATG2A, KRT33B, CHAC1, PHLDA2, KIAA1755, BTG1, SUN2, UNG, PLXND1, PMP22, DYNLT5, NQO1, C1QTNF9B, ST8SIA2, INSIG2, PKD2, BNIP3, CSPG4, CEP19, GTF3A, FNDC3A, PRICKLE2, FBXL6, SDSL, NET1, P2RX5, MGAM, IPO4, LPAR1, INPP5J, PLEC, MARCHF3, CH25H, ITGA3, ZNF391, MPZL3, CDA, HUNK, RNF17, ANKRD18B, LIMS2, DBI, FYCO1, SGSM3, GOLGA8A, TBX15, OR2W3, EVA1B, FLT1, GABRA3, NFYB, STARD5, FAM162A, STX2, ZNF676, SLC25A27, PCDH1, SLC52A2, SLC7A4, IGFBP5, RPL37A, TRAPPC5, ATG4D, MAGEB17, DAG1, SCCPDH, TM4SF20, PRDX4, SLC20A2, ASPSCR1, PLEKHG4B, EML2, OAF, EDC4, NECTIN2, SPINK6, ADGRB2, UVSSA, PLK3, XAB2, ZNF257, PLPPR3, SLC6A17, PTPRN, BTLA, RHBDF2, DEF6, SHOX, CDK15, BCL9L, TSPAN14, CAPN15, DMPK, PYCR3, RP9, CELF2, SCARB1, ERMN, BACC1, TMEM132D, ABCA1, SNUPN, F8, CBS, GSTM3, OLFML3, AR, SLC38A12, DOCK6, METTL18, INMT, LONP1, DARS1, SVBP, TAFA2, MTMR10, CHST3, TRPV4, PARVB, MICAL2, SCAND3, ATP13A1, RNASE4, SFRP4, KATNB1, GSTM1, VEGFB, CPT1B, COMMD3-BMI1, ALS2CL, C15orf61, COL27A1, NTPCR, STK10, SLITRK4, SLC25A39, FBXO17, TFAP2A, PPFIA4, KCNA4, PIK3C2A, SNX7, ZNF574, PPIC, DNASE1L1, CORO1B, PDLIM7, CORIN, PSG11, RPL23, NUDT5, FDX1, OBSL1, SLC38A1, STX1B, GPAT2, PSG4, G0S2, GADD45B, SLC39A13, LIPC, MMP16, CPNE7, CHCHD4, ARLN, SORT1, CRYAB, POU5F1, COL6A3, EMILIN1, GTF2H5, PGRMC1, COBLL1, STK32B, FLNC, CTSL, MORN2, FURIN, LMF2, CTSZ, NGF, FAIM2, LRWD1, DORIP1, TNIK, PLA2G15, KRT14, CHPF, C2, SH3BGR, EBI3, CAP2, DOCK5, CFAP300, PDGFRL, CGB7, MAN1B1, BEND4, COPE, ACTN4, CHPF2, STIMATE-MUSTN1, GPS1, RABEP2, HIP1R, MAPK12, GALNT18, MYO18A, PDE5A, TMEM184B, TOM1L2, PLPPR4, EGLN1, PFDN4, ACTN1, RAB32, S100A10, KCNN2, MFF, LRRC27, RUSF1, ABHD2, SLC46A1, MROH1, INTS1, RPS6KL1, NCDN, CNN1, C1S, NOXA1, FZD2, HTT, CHPT1, MAP1A, CLCN7, ISG15, MFSD12, EIF1B, HSD17B11, DRD1, TUBA4A, PCDHA7, SIPA1L3, CPSF1, SLC30A4, ATP6V0E2, PROS1, TUBB2A, CACNG8, DLK2, ACAA2, NFIB, RTKN2, FARSA, DTWD1, SMIM8, JADE1, ZDHHC8, GPSM1, GJA5, MAP3K11, KCTD11, WIPF3, SAYSD1, SPHK2, GCAT, ADRA2A, AGPAT2, MYH9, COL4A1, LRP8, FLNA, PLEKHN1, MTCP1, LRP11, NUDT2, STMN3, COL18A1, MBP, GPC1, RAVER1, ARMC6, MSR1, JMJD4, CASP7, AP3D1, CFB, FGD6, LDHA, NINJ2, PHYH, EREG, DAB2IP, UBL4B, IL13RA2, ARID5A, UBE2E3, FGF5, BAIAP2, EXTL3, OXCT2, DDX54, PGAP6, ZNF469, ZDHHC12, RPL11, OTX2, KRT8, FAM110B, VAT1L, ACAD11, CELSR1, TBC1D3, TGFB1I1, ZNF365, ISY1-RAB43, SLC38A11, P3H3, NACAD, MGST3, PHYKPL, ZBTB46, SACK1G, SSTR1, KIF1A, FAP, SEMA3B, DCAF15, STEAP1, STRA6, APLN, LY6K, CEMIP2, CUX1, IRX2, SCYL1, REXO1, SAP25, SLC12A9, ALDH3A2, PPARD, NUMA1, NID2, TMEM94, NR2F1, FBXO15, STX8, RAI1, MED25, BST1, ITGB1BP1, SH3TC2, PALM2AKAP2, AKAP6, SLC4A8, CAPN1, SMTN, CLMB, BCAM, GRIP1, ABCD1, DUSP9, ARHGEF18, NTF3, ZNF556, SCARF2, SEZ6L2, D2HGDH, TJP2, GNB1L, RAB3D, BCAR1, GTSF1, NTAN1, C15orf40, IAH1, ACAN, RPL26, EVI5L, RGS4, MKX, MARCHF1, GNA14, C11orf24, ELFN2, VSTM4, CIC, UPP1, RPS24, LMF1, MT2A, SHROOM3, GRAMD1B, GTF2IRD1, DYSF, SIX4, MMP11, ZFPM1, APOL3, DUOX1, CYP2S1, NEFH, GPAA1, MMP15, GOLGA8B, FAT1, FGF12, CLEC11A, PLXNB2, REEP2, NENF, ARID3A, CARHSP1, AGRN, RPS15A, WDR62, BORCS7, ADARB1, NIBAN2, MGST1, HMGA2, FEZF1, SLC25A25, PIDD1, PCYT2, AHDC1, ARFGAP1, MCAM, C3orf62, CARD16, PIGZ, DGKH, RPL22, KIF26B, MBD2, SCN3A, LRRC32, MAMDC2, MICU3, SLC9A1, SPATA4, SLC17A9, TCIRG1, INF2, GNAL, LSM8, DIP2B, LOC389831, TRAPPC9, MMP24, SPHKAP, KPRP, PDE7A, MSX1, CSF2RB, PTPRF, RPL34, UBE2B, TNK2, ARL4A, COL13A1

Column: Data_Sheet_2.xlsx-Table_S4-Unnamed_1
Caption: (c.1286G>A; p.(Arg429His) and c.1523A>G; p.(Asn508Ser)) and four healthy controls were used for this study (**Supplementary Table 1**)  Click here for additional data file
Genes (825): FAP, SLC6A17, TNRC6C, FGF5, GTF3A, LDHA, HMGA2, SLC4A7, ABHD2, FARSA, SLC17A9, KCNK15, UBTD1, LONP1, SLC8A1, MAMDC2, RNF144B, ALS2CL, SLC2A12, SCYL1, PIANP, ZNF676, MICAL2, PHLDA2, PDE5A, PCDHA7, TOX2, NFYB, MFF, SEMA7A, ZNF365, IAH1, BNIP3, C11orf24, LNX1, VLDLR, PHLDB2, SUN2, MMP11, MPZL3, ACP5, LMF2, VAT1L, CPQ, STAT4, DOCK5, RSPH10B, GTF2IRD1, KRT33B, SLC67A1, AMZ1, MMP15, ATP6V1G3, LXN, PGK1, SLC7A4, CACNG8, AR, AHDC1, MAGEB17, UCN2, SPDL1, MAGEL2, HSPA2, CSF2RB, INSIG2, DDX54, RSRP1, FSTL5, CREB5, ITM2A, MGST3, PCDH1, PSG3, PRKCZ, ARLN, RNASE4, MBP, NCOA7, DENND3, PRAG1, SLC20A2, CNN1, TRIM13, NPY1R, COL18A1, KRT8, FBXO17, LAMB3, MAPKBP1, CAP2, GABRA3, SHC3, ZNF257, CLMB, CD55, FRMD4A, ZNF671, COL7A1, RGS4, LRCH4, SCN9A, SARDH, TMEM94, XAB2, GOLGA8B, WFS1, PEX16, METTL18, PTPN23, SPOCD1, GSTM3, PDE7A, EPHB2, STEAP1, TMEM259, ZDHHC8, RPL17-C18orf32, HUNK, BACC1, NINJ2, SCCPDH, PIDD1, MTMR10, COQ10A, C15orf40, SERINC2, NTPCR, MTCP1, FBXO25, ANKRD9, UGP2, GPC1, THNSL2, PHYH, SREBF1, BRSK2, UPP1, PIP5K1C, ALDH1B1, NCLN, TSPAN4, STXBP2, TMEM132D, SEMA3B, PEX14, CSF2RA, HSPB1, MAP1LC3A, KRT81, RPS12, COL4A1, IFI35, HYAL2, MEIS3, PDGFRL, FYCO1, ZNF556, SPEG, POFUT4, KCNA4, CPSF1, PPM1M, ARHGEF35, GTF2H5, MSR1, ME3, FASN, HCN2, ICAM5, CAMKK1, RPL22, FAAH, SHROOM3, MKX, WDR62, KRT14, LAMC2, TSPAN14, JUP, D2HGDH, F2R, FLT1, ADARB1, TRIM58, NUDT2, ADAMTSL4, POLR1D, EVA1B, FREM2, PLA2G15, STK10, JADE1, KLHL11, APOL3, ABLIM1, FBXL6, RRP12, PLGLB2, TCIRG1, RTKN2, XYLT2, TNIK, STIMATE-MUSTN1, NOMO3, UVSSA, SIX4, PLEKHN1, FBXO15, GPAA1, NR0B1, ALDH4A1, RPS17, PLEKHG5, GCNT1, SNUPN, MGST1, ATG4D, IRX2, SLC25A27, S100A10, DCHS1, DMPK, L1CAM, LRRC27, DIP2B, PKP1, NUDT5, SCARB1, OTX2, DGCR2, PLPP1, STX8, CPT1B, LRP6, GSTM1, EHD1, EGLN1, COPE, IL13RA2, MMP24, LRP5, NCOR2, INMT, UBE2E3, GALNT6, C2, SLC30A4, F2RL2, ITGA3, PLGLB1, RP9, HTT, NCKAP5L, CORIN, TUBA4A, TGFA, OBSL1, NGF, MAN1B1, NCDN, WNT4, CYP2S1, RAB32, SHC2, EDNRB, TGFBR3, PRDX4, STK38, CARD16, SAYSD1, FRY, CCN5, GOLGA8A, SEZ6L2, PPARD, RABEP2, RPS13, APOL1, BTN2A2, SLC4A2, P2RX5, PIGZ, SKP2, PPP6R1, TAFA5, WIPF3, TNS3, ZBTB46, C1orf226, SHOX, ACTN1, GRIN2D, KIF26B, NPAS1, KPRP, TBC1D3D, CCDC71L, DTWD1, SIRPB1, VMP1, NTAN1, SPINK6, MAPK12, IMPDH1, PLPPR4, PARP15, PIK3C2A, SIPA1, CYTL1, TM4SF20, IFT22, CAMTA2, CXCL1, ADH5, FUNDC2, TWIST2, COL6A3, GJA5, RPL34, CGB7, ST8SIA2, RUSF1, PMP22, GNAL, ACAD11, SCAF1, KCNJ15, CTSL, PTK2B, EMILIN1, DUOX1, SPHK2, BCL9L, PDLIM7, SH2D4A, ISG15, ZFPL1, GPSM1, RPL9, CARD9, MCAM, GSTM5, PRICKLE2, TBC1D3, SFRP4, TAFA2, GRK5, LPAR1, SLC52A2, ULK1, TMEM184A, AKAP6, TPCN1, PTPRF, DCAF15, TNK2, AP1B1, MED25, RHBDL2, GNA14, PLXND1, NTAQ1, NES, EXTL3, CHAC1, ALDH9A1, FZD7, DAB2IP, CARHSP1, MCUB, PCDHGB5, MT2A, GLCCI1, CDA, C1orf21, CRABP2, NINJ1, ANKRD18B, ELFN2, GPS1, DOCK6, SIPA1L3, ARID5A, FAM110B, NOTCH3, IL17RE, C10orf67, IGDCC4, TAPBP, OXCT2, C1QTNF9B, CHPF, NTF3, TECPR2, ZFPM1, SSX2IP, STX1B, MT1F, RYR2, SLC9A1, MSX1, COL27A1, RPS24, LY6K, SHC4, NQO1, ZYX, MARCHF3, FAT1, TAOK2, PALMD, S100A13, PLAUR, BCAM, TRAPPC9, PLEKHG4B, SLC46A1, TJP2, RGN, SNX7, ALDH1A1, MED15, CCDC34, C15orf61, AGPAT2, CNPY4, SCARF2, GRPR, TFAP2A, SDSL, TMEM184B, ITPRID2, SMIM8, TRAPPC3L, BEND4, MARCHF1, UNG, CDK15, LRRC32, SERPINE2, NACAD, MME, GULP1, KRT18, MMP16, DYNLT1, ZNF574, CYB5A, ISY1-RAB43, MGAM, NID2, CHCHD4, PCNX3, KATNB1, KCTD11, C1S, EXOSC9, CEMIP2, INPP5A, CAPN15, TBX15, MGLL, RPS15A, NACC1, GPAT2, NOXA1, LIF, JAG2, CIC, DLK2, TNNC1, ERAP2, CELSR1, DGKH, BTG1, CORO1B, PTPRN, LRMDA, GABARAPL2, PYCR3, AK4, COL4A2, NPHP1, ABCC10, DUSP9, N4BP2L1, LMO3, SCUBE3, ADAM28, NPTXR, DEF6, ATP2B4, FGD6, DORIP1, IPO4, AIF1L, ARL4A, IGF2, H2AJ, DNASE1L1, ATP13A1, LIPC, PRRC2A, NFIB, GCAT, HOXD9, IL1B, GALNT18, UNC5B, DRD1, ARHGEF17, SERP2, RPL26, LGALS3, LRWD1, ARHGAP18, SMTN, ITPRIP, TGFB1I1, RNF17, CARD19, NYNRIN, ITGB1BP1, TOR4A, LRP11, LMF1, EREG, ING4, USP53, NPFF, PLPPR3, EML2, FHIT, DBI, RPS6KL1, SLC38A1, BRIP1, IGFBP3, GTF2H2, PLXNB2, THEM6, C3orf62, REEP2, ACAA2, VSTM4, MROH1, SLC66A3, CHPT1, AMPD2, SLC12A9, SVBP, EIF1B, RAB13, TDRD9, H2BC12, ZNF391, GPM6A, ARFGAP1, ZFHX2, PROS1, CD99, TBC1D2, ERMN, GTSF1, NR2F1, MAP3K11, CAPN1, PLXNA2, ATP1A3, RPL37A, HSD17B11, MAP1A, CTAGE8, MORN2, RHBDF2, FLNA, PNRC1, KIAA1755, HIP1R, SCN5A, STX2, CTSZ, NXPH3, CFAP300, SPATA20, IDUA, SPATA4, SLC4A8, TUBB2A, IGF2BP3, KIF17, GAL, AP5Z1, TRHDE, TRAPPC5, AGPAT4, CUX1, INPP5J, NEFH, NDUFB7, BORCS7, VEGFB, PGRMC1, BCAR1, DYNLT5, GALNT13, UBL4B, PPIC, ROM1, FEZF1, FTH1, TOM1L2, MAP4K3, RPL11, ADRA2A, PALM2AKAP2, GNB1L, GADD45B, PCYT2, DCLK2, GRIP1, FLNC, SSH3, MYZAP, MMP17, RPL23, TBX4, FAM162A, SCRIB, INTS1, DAP, COLGALT2, SEMA6D, LSM8, DARS1, ASPSCR1, RBM46, LRRC8A, CH25H, TMSB4X, TIPARP, ATG2A, RAVER1, F8, TNFSF9, MOCOS, PKD2, KIFC3, ZDHHC12, OAF, PHYKPL, FNDC3A, COMT, CRYAB, STRA6, SYNGR2, AQP1, PIEZO1, PPFIA4, STARD5, CTU2, PLEC, COMMD3-BMI1, CHST2, UCP2, ACVR2A, MOGS, SLITRK4, FAT3, SPHKAP, SAP25, FKBP10, ATP6V0E2, MYEF2, DYSF, SAP30, GBP2, JMJD4, G0S2, TBC1D3L, MSRB2, TUBB2B, PLXNA4, ACTN4, CBS, ATP10D, PSG7, TRPV4, EPHA2, SLC25A25, ECE1, GJA9, CLCN7, NNMT, DHCR7, FAIM2, ABCD1, MYO18A, MGRN1, INPPL1, OLFML3, KCNN2, OR2W3, MED31, PPFIA2, B3GAT3, CLEC11A, CAMK1G, NQO2, DPPA4, FZD2, CHPF2, LRIG3, MICU3, COL13A1, ALDH3A2, CPNE7, NUMA1, INF2, POU5F1, TBX2, REXO1, IGF2R, CEP19, PLK3, BAIAP2, TSC2, SACK1G, RGS3, ASB5, RPL39, UBE2B, AGRN, SORT1, PARVB, RAI1, SOX2, RANGAP1, SLC39A13, PFDN4, SLC2A4, EXTL1, PRKAG2, FDX1, ZNF469, NFE2L3, ABCA1, MT1E, NIBAN2, AP3D1, LIMS2, RAB3D, ZNF385D, DOCK10, NET1, SLC38A12, SSTR1, ASPHD1, FEZ1, ADGRB2, GALNT2, STK32B, EDC4, SCN3A, SH3TC2, NAALAD2, VPS37B, NECTIN2, WASHC3, GDF15, DCN, FGF12, CELF2, EVI5L, APLN, BASP1, ARID3A, STMN3, COBLL1, F8A3, PLD3, ACAN, CSPG4, DAG1, MYH9, FURIN, MBD2, MFSD12, KIF1A, CTSK, HHEX, SLC25A39, MINK1, PGAP6, BST1, NENF, MLF1, EBI3, MITF, ARHGEF18, P3H3, PSG4, MGAT5B, ARMC6, AFF2, MYO10, SH3BGR, BTLA, SLC38A11, SGSM3, IGFBP5, RIPK3, CHST3, CASP7, PSG11, PKD1, SLC25A29, GRAMD1B, LRP8, GABARAP, AP2A1, SCAND3, NHERF2, CFB
